Source: Rummagene, which extracts columns of genes from supplementary tables. Genes are given as human symbols even where the study used another organism, and not in the table's order.

Genes (909): CLC SYPL2 PRKAB2 CBFB CDK2 WDR18 WBP11 SLC29A1 AIFM1 ACTR3 ALDH9A1 MT-ND5 SYNPO2 CCNK SRSF5 CBR4 SDHB TNXB ADSS1 MPI ALDH3A2 RPL13A PRMT3 ECHDC3 MMP14 KLHL40 ALDH5A1 MYL6B SLC25A12 ACADSB GAR1 SSR3 N4BP1 RPS6 CDH13 ITGA7 ACAT1 EPHB2 MAPT PRPF19 TIAL1 CFD NDUFB4 HRG NDRG2 MECP2 PLG INF2 MAK16 SEC61A1 HSP90B1 PODN NEB MYOM3 UQCR10 FAHD2A HSPH1 MAP1LC3B2 COQ6 AFM MYOT SGCE SRL UNC45B FABP4 ACTR2 GOT1 FABP3 RPLP0 CLDND1 ENO3 PPP1R10 MAOB ATRN HDAC6 BCL2L13 PRKAR2B CSNK2A2 ASPN CAVIN2 RPN1 RPS4X OLFML1 NDUFS7 FBP2 GMPS RPL21 CACNA2D1 COQ9 CANT1 NPM3 SPCS3 CACNG1 CFB SELENOP DGLUCY CDH5 ABLIM1 GPKOW PTDSS1 NDUFB10 CUTC GATD3 DDB2 GPHN GSTM3 FAM3C CPM GOLM2 RPS25 ADIPOQ UPP1 SGCA NID1 IRAG2 SERPINA7 SAP18 ACOT2 DNAJC3 RBP4 VAV2 CAVIN4 CASQ1 CAPN3 TNNI2 DNAJA4 PACSIN3 HADHA FETUB TRIM72 ADH1B DRG1 F13B HSPA12A NDUFA5 CBX5 TOP1 JSRP1 CMA1 SYNC ARPC1B TRAF2 FBLIM1 RPL38 GFPT1 HABP2 MYOM1 ASPA PRPF38B TXLNB ACTG1 EMC6 TSR1 PMM2 MAPRE3 PDIA3 SACK1B HSDL1 UQCRQ ALG1 LMCD1 NIPAL4 DNASE1L1 SLC25A13 AQR LMF2 VAMP7 NDUFA2 MYL2 PLPP3 PPP2R1B PHKB AIF1 HSPB2 PRKAR1A FCN3 ILF2 LUM MYL3 UQCRC1 COPE NDUFC2 CMBL HADHB RPS18 DCAF6 BIN1 UGP2 ENO2 CLIC4 SSR4 ARAF UBE2S STBD1 CPXM2 RPS6KA1 ECH1 SMYD1 SRP19 NIPSNAP2 EPHX2 DEF6 RPL17 DNAH9 PDGFRB SLC3A2 RBM39 CFI ALG13 AZGP1 COX7A1 NEU1 NUP54 CRYAB APOD MYH2 GPLD1 FBN1 MAN1C1 ADPRHL1 ITIH3 NES ACAD8 NLRX1 HSPA13 C3 EMILIN2 RNMT SGCD DLST LGALS8 ATP6AP2 TMED3 MYO1E GALNT1 TLN2 PFKM KLHL41 ITIH2 PAPSS2 COBL FCGR2B MOB1A FKBP9 MZB1 RPL19 CFL2 RCC2 GNG11 EPX ECI1 PALS2 SELENBP1 COL5A1 NOL3 MT-ND6 NDUFA12 UQCRFS1 AKR1B1 SLC25A4 TPM1 MYH8 YTHDF2 GYS1 B4GALT5 JUND CCDC86 OGN MPZ CNN2 CPN2 CACNB1 NFKB2 FCGR3B TMEM123 NIP7 RTN2 AK1 ILKAP CYB5R3 PDHX DNASE2 DPT P4HB CRBN DAG1 HEATR1 S100A6 SUB1 RPL7A SDHA CS PTBP3 SSRP1 MBD2 ABCA8 PTPRF MYH7 HIBADH STAT1 TRIP10 NAXD NSDHL DDOST F12 CRYZ SERPINF2 PCCB HAGH SMPX MRTO4 DERL1 GJA1 FH CORO2B VPS13A CLEC3B CDKN2C DLAT PDHA1 LGALS1 NSUN2 SEC11A CYB5R1 AGT LIPE EPB41L2 PDHB ATP2A2 DMD GPT CHERP TMOD1 MYBPC2 RPS3 IL16 TM9SF3 FAM91A1 COX7B NACA AAMDC COPZ1 F10 DDX41 PADI2 CAPG SERPINC1 PRPF6 RPS20 IDUA TMEM38A IL4I1 GPD1L APOOL TMSB10 RELA SSU72 KDSR MB NIPSNAP3B ATP2A1 PHLDB1 VAPB HMGB2 SPCS1 LRRC15 XIRP1 SUCLA2 SRRM1 PIP RECK ATP5MG CERT1 APP PDCD11 PHYKPL SERPIND1 NDUFV1 HSDL2 FIS1 CPSF7 SNTA1 ACE ACACB GNL3 ATP1A2 CACNA1S COPB1 CAVIN1 GALE TACC3 VMP1 STRBP CTNNBL1 PYGM SERPINA5 RRP9 CRTAP UBXN7 MAOA BZW1 SERPINA1 ENDOG LYAR CLSTN1 CAVIN3 KRT9 EFHD2 DKC1 HYOU1 DUSP3 PBXIP1 ZFYVE19 ACAA2 DCAF11 TNNI1 GBE1 GLO1 MTA2 HSD17B8 DDAH2 ACTA1 NDUFA8 IRF2BPL GCDH PCBD1 NOL9 ACADM ADNP QPRT STX4 BCHE GALNT2 MDH1 LARS2 CDCP1 ESD APIP SMARCA4 MT-CO1 PON1 BGN RHOG COL14A1 AHSG PTGR3 RPL14 RPL36A PTK7 OCIAD2 LAMA2 ERFL NDUFB5 RPS2 DLD LSM12 OSGEP FHL1 PRPF3 ARB2A TAPBP RPS15A ADH5 HPX MYL5 ARFGAP3 SACK1H MOCS2 CAP2 ACYP2 PRPF39 RIPK1 MRPL24 TAP1 TRA2B CPA3 CD53 PCOLCE DTNA OAS2 WDR82 SCRN3 PRKACA SYNPO OBSCN TCAP TPSB2 PDK2 PRKAR2A SF3A3 ARFIP1 HM13 NDUFB3 RGN NDUFS3 TNNC1 CLPX COQ10A DDAH1 C5AR1 DNAJB11 NNT PPIB MUSTN1 CRELD2 PLRG1 GALNT7 TNNC2 SYK PLIN4 HS1BP3 MPC1 SSC5D ATP5PD NDUFA11 CRAT DGKZ PGM5 HSPB7 TBC1D22A CYC1 ARMH3 AOC3 ARL6IP5 SYNPO2L ACTB PITHD1 MYL11 CLN5 CPQ PCMT1 COPG1 TBC1D23 SRP14 ZFR CASP8 VAMP8 ECHDC2 PLIN1 CDK11B TM9SF4 S100A11 SGCB SYNE1 ANAPC7 RAB3GAP1 ALDH6A1 ASNS TMUB1 AVL9 ACSS2 UQCRC2 CD5L ATP5F1A NUDT1 PLS1 CAMK2G ACTN2 CISD1 NEFL ETFDH GFM1 ATP5MJ TTR ARPC4 H1-5 AP3S1 EHD2 PYCARD CP CLIC1 SOD3 HSPB3 MGST3 MGAT1 NID2 RPL30 NPEPL1 HTRA4 BASP1 KLKB1 CAMK2B DHRS7C HADH ACY1 SLC35F6 KNG1 ATP5F1C ENG SCAMP1 APOM LRRC20 MT-CO2 SP100 CSNK1D CKMT2 MST1 RAD23A DDX5 PGAM2 EPHX1 ADAMTSL4 SRSF4 MYBPH GIMAP4 DDX39B CTSA APOBEC2 LIMS1 SAMM50 BAG3 RABAC1 OGDH PCYOX1 TUBA8 PCCA ANK2 HLA-DQB1 TMEM14C SPG21 RFC5 NDUFA7 PRELP NDUFA9 HRC EML4 ARPC2 FCER1G PGM1 GC RAB9A POTEF PAPOLA COQ8A CKM SF3B4 POLR2H TMOD4 LDB3 NOP2 KPNA2 SNTB2 DCXR KRT2 SCARA5 MT-ND4 AMPD1 MYBPC1 PIK3R4 CLNS1A CPN1 FAH SRPK1 CHCHD5 TMEM165 DR1 AFG3L2 TYMP MYO5A TMEM214 TUBGCP4 TES C19orf12 C4B TPM2 PDLIM5 AGL SNCA SCRN2 SLC1A4 ACOT7 DDX47 NDUFA10 NIPSNAP3A PPIL3 LAMB2 TPM4 QDPR CLU PADI1 CASP4 MYH4 PDIA4 RNF123 PSME3 CPT1B TDG BCAT2 PGGT1B A2M MCM4 CD34 FNDC3B FEN1 RAB12 FITM1 HLA-DPA1 RAB35 CPB2 SYNM HSPB8 MDP1 COXFA4 LANCL1 WDR11 CDK6 RPL18 SUN1 DHX8 RPL35 UBE2L6 SDF2L1 HLA-DRA SDHC TMEM119 UTRN EPDR1 NDUFS8 NDUFS1 COTL1 ACADS RBBP9 MEA1 CRNKL1 TRIP13 SLC35B2 MYH14 CCAR1 NRAP ITGA3 RIDA PTPN1 YWHAQ PDIA6 CSF1R MRPS30 COQ3 MYL1 PPP1R12B HDHD2 SERPING1 GTF2IRD2 FMNL1 LCP1 MACROD1 GTPBP10 FAP TRA2A CPSF6 SPN PREX1 SERPINH1 SSR1 SNCG PLSCR4 ERH PRDX6 GOT2 YIPF5 DCN MPC2 SLC27A1 ALDH4A1 PTGR2 S100A1 ATP5PO THBS4 ANKRD2 CILP DNM3 SERPINA4 SRPRA CADM3 COL6A1 ACOT1 RPS13 MAP1B SYNRG SEL1L TF PLN ST3GAL6 PARP14 DHRS7B OLFML3 RRAS UBAC1 DCK ALDOA CORO6 ACADVL NDUFS5 MYO9B GPR108 ABI3BP NDUFB1 DOCK8 LIMCH1 CASQ2 ACSL1 COL6A2 DNAJB4 MYPN NDUFS2 PGLYRP2 SET SNTB1 PITPNB PARK7 BICRAL MCUB TTN PDLIM3 TPM3 LRBA AMBP TRAM2 KRAS SELENOF GPX3 PPP4C ABRACL MLIP FAS TNS1 FTH1 IFI30 RAB27A ABCB6 SUOX GYG1 SLC25A5 RFC3 IDH2 HSPA5 MYOZ1 SGCG MYOM2 LMO7 CA3 MYH1 IMMT LAMA4 PDLIM4 PTBP1 RPS8 GLS ITIH1 THUMPD3 OGA SLC16A7 NDUFV2 RPS10 ALDH1A1 HSPB6 SQOR LCAT ALB THBS2 MAN2C1 PDXP MRPS28 ATP5F1B CUL4B TNNT3 RAB13 C2 MOB3A AFG2B PIGK COL6A3 MRPL47 CD36 HYI PRSS3 ALDH1A2 SLMAP FAM3B DCLK1 HHATL RTN4IP1 GSTM2 RBM22 MFAP4 XIRP2 SPINK5 DDX18 ADD1 HNRNPA1 GPD1 PRDX3 ARFIP2 GAMT SLITRK4 CD276 COQ10B PHRF1 ACO2 CTBP2 COQ7 AK3 FLNC MPP7 TNNT1 RSL1D1 ENY2 BTD COL6A6 HTATIP2
Column: 41598_2025_31899_MOESM3_ESM.xlsx-Sheet1-Gene_name

Genes (109): AZGP1 PDHB APOM SERPINA7 HADH MYL5 DTNA SGCG CACNA2D1 ANKRD2 CDK11B SERPING1 MYL2 TMEM214 MYOZ1 ACTA1 MAPT CA3 C3 UBE2L6 CAVIN4 TPM2 TCAP C4B KLHL41 DGLUCY FAM3B LSM12 SERPINC1 MTA2 CPSF6 SMYD1 F10 CLU TNNT1 ACAD8 SGCA TPM1 ADPRHL1 COX7A1 CRTAP HABP2 PCYOX1 ADSS1 PIK3R4 PRSS3 HSPB2 ACADM MYH2 CFB KLHL40 GC HSPB6 GOT1 HRC TF SLITRK4 FBP2 PDLIM5 RPS10 F12 OGN TTR KNG1 GATD3 ACADSB RPS20 PON1 ARPC4 CPN2 RPS25 EPDR1 COPG1 ATP1A2 DDX39B COPB1 NDRG2 POTEF TMOD1 NIPSNAP2 APOBEC2 TDG PDHX ACYP2 PFKM TPM3 TNNC1 ILF2 GPLD1 HSPB3 HPX CFI BCAT2 CADM3 NOP2 PHKB ACADS CD5L CMBL SERPINA1 ENO3 GPD1 CRYAB CPB2 OBSCN C2 FCN3 JSRP1 DPT
Column: 41598_2025_31899_MOESM5_ESM.xlsx-Sheet1-name_node1

Paper: PMC12816574
